Paper: PMC3797768
Gene lists read by software from the paper's tables and supplementary files (Rummagene). Names were converted to human gene symbols, whatever the organism studied; row order is not kept.

Column: pone.0077303.s007.xls-Protein_Expression_95-IPA_Symbol
Caption: LC-MS/MS. Overall, 1529 unique peptides were assigned to 300 proteins by the EasyProt algorithm (**Table S1**)  List of proteins identified by high-resolution LC-MS/MS by the EasyProt algorithm. (XLS)  Click here for additional data file
Genes (76): ALB ATRN ITIH3 F12 ACP3 CTSZ CFB C2 FGB C3 S100A9 A1BG CNDP1 KRT10 SPARC LGALS3BP NET1 SERPING1 SERPINC1 IGFALS F2 AMBP ORM1 ACTB CD14 C4B TTLL7 PROC KRT9 APOC3 APOA1 GPLD1 ZSCAN2 APOA4 DST SERPINF2 KRT2 JUP CLU HSPG2 ITIH2 ITIH4 SERPINA7 GC SBNO1 FGG AFM HPX FGA ITIH1 SERPIND1 C9 AHSG TNRC6C PGLYRP2 LRG1 CPN2 HEATR4 VTN A2M RBP4 SERPINA1 F10 RAPGEF6 SHBG USP47 KRT1 APOL1 LUM CLEC3B TF PON1 SERPINA3 C6 TTR AGT

Column: pone.0077303.s007.xls-Proteins_ratio_changes_1_5-IPA_Symbol
Genes (28): KRT2 KRT10 FGB F2 CTSZ ACP3 SERPIND1 NET1 KRT9 F12 SERPINC1 ZSCAN2 FGA ACTB CLEC3B C9 TTLL7 CFB JUP RBP4 C6 C4B KRT1 PROC PGLYRP2 ITIH4 IGFALS FGG
